Paper: PMC11260479
Source: Rummagene, which extracts columns of genes from supplementary tables. Genes are given as human symbols even where the study used another organism, and not in the table's order.

Column: gkae502_supplemental_file.pdf-0-G4-binding_protein
Genes (7): ATRX PARP1 DNMT1 SP1 YY1 MAZ BRCA1
